Paper: PMC7851124
Gene lists read by software from the paper's tables and supplementary files (Rummagene). Names were converted to human gene symbols, whatever the organism studied; row order is not kept.

Column: 41416_2020_1134_MOESM1_ESM.docx-1-mRNA
Caption: patients with advanced GC, before therapeutic interventions. Patient characteristics are shown in Supplementary Table **1**  Supplementary material
Genes (19): IFI27, IFI44L, IFIT1, CLDN14, TGFBI, SAMD9, IFI44, IFI6, OASL, MMP9, HSD11B1, CMPK2, MX2, SERPINE1, ODAPH, HBD, AMTN, STEAP1, MX1

Column: 41416_2020_1134_MOESM1_ESM.docx-2-mRNA
Caption: patients with advanced GC, before therapeutic interventions. Patient characteristics are shown in Supplementary Table **1**  Supplementary material
Genes (13): TJP1, ITGA5, KRT18, CDH1, CCN2, JAG1, MMP9, NET1, SNAI2, SDC1, FN1, VIM, CLDN1
